Paper: PMC8841135
Gene lists read by software from the paper's tables and supplementary files (Rummagene). Names were converted to human gene symbols, whatever the organism studied; row order is not kept.

Column: JCLA-36-e24190.nxml--gene
Caption: were recruited to build a gene signature, and here, 7 genes were acquired (Table **3**)  7‐genes was significantly associated with the overall survival in the training‐set patientsSMIM4RHOVBCKDHBCSMD3GANCFBN2MAGEL2
Genes (20): C1QTNF6, PLCD3, FBN2, LDLRAD3, PITX3, KLF14, RFPL4B, HOXA13, MELTF, CAT, AHSG, ZSCAN5B, PRSS38, DKK1, UNC5D, TUBAL3, E2F7, GOLGA6D, VAX1, IGF2BP1

Column: JCLA-36-e24190.nxml--Ensembl_Gene_ID; JCLA-36-e24190.nxml--Symbol
Genes (7): UQCC5, FBN2, MAGEL2, RHOV, GANC, BCKDHB, CSMD3
